Paper: PMC7427349
Gene lists read by software from the paper's tables and supplementary files (Rummagene). Names were converted to human gene symbols, whatever the organism studied; row order is not kept.

Column: medscimonit-26-e923547.nxml--Gene_symbol
Caption: The GEO2R results of other neurodegenerative diseases and AD blood samples are shown in **Table 3**  GEO2R analysis of microarray datasets of samples from other neurodegenerative diseases and blood samples from Alzheimer’s disease patientsSIRT7SIRT6SIRT2SIRT1SIRT5
Genes (5): SIRT5 SIRT6 SIRT1 SIRT7 SIRT2
